Gene lists read by software from the paper's tables and supplementary files (Rummagene). Names were converted to human gene symbols, whatever the organism studied; row order is not kept.

Genes (6): ALK, EGFR, MAP2K7, MET, RET, ZHX2
Column: pharmaceuticals-13-00374.nxml--Target_s
Caption: primary and metastasized tumors. Some of these drugs have been recently in clinical trials (**Table 1**)  Summary of selected targeted therapies that have been in clinical trials recently for the treatment of NSCLCALK, ROS1ALKEGFRVEGFR2, EGFRMET, ALK, ROS1MEKRAFMETmultiple, NRG1RET

Paper: PMC7695293
